Paper: PMC5690871
Gene lists read by software from the paper's tables and supplementary files (Rummagene). Names were converted to human gene symbols, whatever the organism studied; row order is not kept.

Column: v1.xml-Table_2-Potentially_Actionable_Gene
Genes (31): APC, ATM, BCL2L1, BRAF, BRCA2, CCND1, CDK4, DNMT3A, EGFR, ERBB2, FBXW7, FGF19, FGF3, FGF4, FGFR1, GNAS, IDH1, KIT, KRAS, MCL1, MDM2, MYC, NF1, NOTCH1, NRAS, PIK3CA, PIK3R1, PTEN, STK11, TET2, TP53
